Source: Rummagene, which extracts columns of genes from supplementary tables. Genes are given as human symbols even where the study used another organism, and not in the table's order.

Genes (23): OAS1 IFI44 EPSTI1 LGALS3BP SPATS2L SIGLEC1 TRIM69 LY6E ISG15 OAS2 IFI44L IRF7 RTP4 OTOF CMPK2 HERC6 OAS3 DDX60 IFIT3 RSAD2 USP18 XAF1 PLSCR1
Column: 44298_2025_132_MOESM1_ESM.docx-2-Gene

Paper: PMC12181374
